Gene lists read by software from the paper's tables and supplementary files (Rummagene). Names were converted to human gene symbols, whatever the organism studied; row order is not kept.

Genes (8): C5, BBS9, C9, C6, C4A, C3, C7, C2
Column: SC-016-D5SC04032A-s001.pdf-13-C27

Genes (6): C2, C7, C4A, C6, C3, C5
Column: SC-016-D5SC04032A-s001.pdf-13-O2

Genes (9): C4A, C3, C7, C5, TBL1XR1, C12orf57, C2, SUPT20H, C6
Column: SC-016-D5SC04032A-s001.pdf-13-C30

Paper: PMC12272725
